Paper: PMC3380921
Source: Rummagene, which extracts columns of genes from supplementary tables. Genes are given as human symbols even where the study used another organism, and not in the table's order.

Column: pone.0039643.s003.xlsx-Signaling_network-IL6
Caption: for two signaling networks of human hepatocyte cells from published literatures (Table S2 and **S3**)  The simulation results of activity levels of 10 signaling proteins in the Huh7 cell line under various perturbations, in comparison with experimental results. (XLSX)  Click here for additional data file
Genes (30): AKT1 CREB1 ECSIT GRB2 HGF IGF1R IL1B IL6R INS JAK2 JUN MAP2K3 MAP2K4 MAP2K6 MAP2K7 MAP3K5 MAP3K7 MAPK8 MAPKAPK5 MED20 PDK1 RAF1 SHC1 SIK1 STAT3 TGFA TNF TRAF2 TRAF6 XYLT2

Column: pone.0039643.s003.xlsx-Signaling_network-IL6_1
Genes (27): AKT1 CREB1 ECSIT GRB2 HGF IGF1R IL1B IL6R INS JAK2 JUN MAP2K3 MAP2K4 MAP2K6 MAP2K7 MAP3K7 MAPK8 MAPKAPK5 PDK1 RAF1 SHC1 SIK1 TGFA TNF TRAF2 TRAF6 XYLT2

Column: pone.0039643.s002.xlsx-Signaling_network-A20
Caption: obtained the connectivity for two signaling networks of human hepatocyte cells from published literatures (**Table S2**)  The simulation results of activity levels of 14 signaling proteins in human hepatocyte cells under various perturbations, in comparison with experimental results. (XLSX)  Click here for additional data file
Genes (38): AKT1 ATF1 ATF2 CREB1 ECSIT EGFR ELK1 GRB2 IGF1 IGF1R IL1R1 IL6 IL6R IRF6 IRS1 JAK1 JAK2 JUN MAP2K3 MAP2K4 MAP2K6 MAP2K7 MAP3K1 MAP3K5 MAP3K7 MAPK8 MAPKAPK5 PDK1 PTPA RAF1 SHC1 SIK1 STAT1 STAT3 TLR4 TRAF2 TRAF6 XYLT2

Column: pone.0039643.s002.xlsx-Signaling_network-A20_1
Genes (34): AKT1 ECSIT EGFR ELK1 GRB2 IGF1 IGF1R IL1R1 IL6 IL6R IRF6 IRS1 JAK1 JAK2 JUN MAP2K3 MAP2K4 MAP2K6 MAP2K7 MAP3K1 MAP3K5 MAP3K7 MAPK8 MAPKAPK5 PDK1 PTPA RAF1 SHC1 SIK1 STAT3 TLR4 TRAF2 TRAF6 XYLT2

Column: pone.0039643.s002.xlsx-Signaling_network-TRAF6
Genes (34): AKT1 ATF1 ATF2 CREB1 ECSIT EGFR ELK1 GRB2 IGF1R IL1R1 IL6R IRS1 JAK1 JAK2 JUN MAP2K3 MAP2K4 MAP2K6 MAP2K7 MAP3K1 MAP3K5 MAP3K7 MAPK8 MAPKAPK5 PDK1 RAF1 SHC1 SIK1 STAT1 STAT3 TLR4 TRAF2 TRAF6 XYLT2
